Paper: PMC8072829
Gene lists read by software from the paper's tables and supplementary files (Rummagene). Names were converted to human gene symbols, whatever the organism studied; row order is not kept.

Column: or-45-06-8057.nxml--Gene
Caption: on a Takara Thermal Cycler Dice Real-time System (Takara Bio Inc.) with specific primers (**Table I**)  Gene-specific primers used in qPCRARG1NOS2IL6IL10TGFBMPOGAPDH
Genes (7): ARG1, GAPDH, IL10, IL6, MPO, NOS2, TGFB1
